Paper: PMC9010637 (part 2 of 3)
Source: Rummagene, which extracts columns of genes from supplementary tables. Genes are given as human symbols even where the study used another organism, and not in the table's order.

Column: mmc6.xlsx-5B-Unnamed_4
Caption: Supplemental Table S5
Genes (1830): POLD1, NMT2, DNM1L, ADRM1, OGT, LAP3, COPG1, NSF, CYC1, HSPA8, ATE1, RPS11, ATXN10, UBE3A, UBE2L3, SIPA1, WARS1, HNRNPK, ATRX, CLTB, EIF3K, NAGK, LOC102724594, CEBPZ, HNRNPA3, COMMD4, RAC2, NPEPPS, ZYX, SEC23A, PRKDC, PPP4C, PPM1B, PSMD8, THG1L, CRKL, EIF2AK2, EIF3B, PSMA1, CYFIP2, ZRANB2, NCK2, RAB1A, ATIC, HNRNPF, VAPA, EIF5B, LAS1L, SERBP1, AKR1A1, RPL22, CCNH, UPF2, FASN, UBR2, REEP5, MYBBP1A, GPX4, CAPRIN1, PTPN6, MIPEP, TPK1, ARHGAP25, POLR2I, SEC24C, COPS6, HECTD3, SUN2, KIF2A, PACSIN2, PSMC1, UBR4, NDUFA11, SMU1, SNX9, SMARCA4, GOSR1, PMPCA, ADSL, ABRACL, UTP18, ZMYND11, GET3, GGCT, UGP2, TXNL4B, CTPS1, INTS5, ATP6V1G1, DOCK10, DDX19A, RPL9, NAA15, PPA2, FHL1, SUPT6H, KRT1, GTF2I, MGST3, IPO5, SAFB2, PREX1, METAP1, MMAA, EXOC2, EIF2A, RCC1, ADH5, HADHA, CNN2, NIBAN1, ARPC2, KPNA6, CASP4, WDR46, PRKAR1A, TCERG1, DHRS7, LYPLA2, HSPA9, SAFB, PMM2, ARCN1, CSTF3, SNX12, SUPT16H, CBR1, RBBP5, HPRT1, NFKB2, CCT5, VWA8, RASSF2, SMARCC2, SUPT5H, SRP72, ATAD1, BKGD, ZC3H11A, WDR36, ACAT1, GRK2, ATP2A2, HADH, MAP4K1, NOP16, SRM, NOC2L, LUC7L3, SNRNP200, MRPL16, NOAZFP, KLC1, IMPDH2, SPTLC2, HECW1, RPS6KA3, AP2A2, PREP, RAP1B, NARS1, G3BP1, ACSF3, EXOSC7, RPL13A, NDRG1, PAFAH1B2, MX1, GSDMD, POTEE, MEPCE, PLEK, YWHAG, CCT7, VCPIP1, THUMPD3, DPP4, WASHC5, CIAO1, THOP1, CPOX, GBE1, TWF2, RAC1, PSIP1, NCOA5, PDCD11, RBM17, ITPRIP, MED20, HDHD5, ZNF22, XPO4, ACSL3, PNKP, PPIA, PDS5B, EXOSC1, EML4, ORC3, SACM1L, NUBP2, ST13, CYRIB, TARDBP, NOP58, SH3BP1, GNB2, RBCK1, PRKCI, SMCHD1, PSMD11, RPL27A, MCCC1, UBL5, GMPS, HNRNPU, PIK3R1, DPYSL2, PSMC5, EIF1AY, RPL24, SMC1A, ACP1, KDSR, NUP107, RAF1, CAPZB, UBA6, ERO1A, HIKESHI, RBBP7, EXOSC10, MRPL43, ILF2, NOP9, CFAP20, PARP1, OSTF1, THOC6, KYAT1, ATP5F1C, HMGB2, SLC25A1, MOB4, RBM25, NOC3L, PPP1R7, OSTC, EFTUD2, TAGLN2, AP1G1, PABPC4, PRKCH, EIF3F, C9orf78, COPG2, DDX24, GLYR1, ARHGAP1, PHKB, EIPR1, EIF4H, QDPR, PIN1, DAZAP1, PGM1, TTC1, UBA52, NAMPT, PGK2, CDK5RAP3, PSMA7, VIRMA, DDX5, EDC3, SEC62, DPH2, PUF60, FERMT3, RHOA, RALBP1, DYNLT3, MRM3, CAPN7, GCN1, RPS21, PES1, HSDL2, DRAP1, USP15, GNAI3, RSRC2, OPA3, ACTBL2, ATP5F1A, ABR, POLR2G, ARFGEF1, STRN, HDHD3, VPS29, RPL12, HTATSF1, STAT6, PITPNM1, CPNE3, FN3KRP, DCTN1, CRIP2, DHX15, NXT2, PLSCR3, MAP2K3, RAP1GDS1, HNRNPA1, FRYL, PWP1, RPL18A, PML, HINT1, AGPS, CKAP5, CASP9, MRPL14, ETHE1, EIF3I, WAPL, IMPDH1, CDC5L, NMT1, SART1, PRKCB, ARHGAP15, SURF4, RNASET2, MRPS5, AMDHD2, INTS3, P4HB, VARS1, DKC1, TIAL1, HSPD1, DYNC1LI2, BCCIP, MIF, MACROH2A1, ACBD3, RCSD1, CCDC97, RFC5, SPAG9, ADO, WDR55, GTF2E2, SNX2, DNAJC2, VRK1, SRRM1, BUB3, STAG2, GAR1, RPL34, RHOG, PRPS2, IMPA1, SERPINB9, TES, DNAJA1, VPS35, PIP4K2A, GNB1, HARS2, CS, DUS3L, PSPC1, ARHGAP45, EIF1, TKFC, EXOSC6, TERF2, STK38, ABI3, MRPS18A, EIF4A3, WDR12, XRN1, EEF1A1, PSME2, CDKN2AIP, MATR3, APOBEC3G, NME1, NANS, EEF1B2, TNFAIP8, C17orf75, SYNCRIP, RPAP3, RABGAP1L, VAT1, MRPL45, OLA1, OVCA2, SARM1, SRSF3, LEF1, PREB, NUP93, NCBP1, GSTK1, LAMP1, PAFAH1B1, RO60, SUCLG1, RPS15A, HMGCL, LRBA, TUBA1B, WRNIP1, ACTL6A, DNMT1, DERA, TOE1, AP1B1, APMAP, CRYZ, UBASH3B, SEC61A1, PDHB, TM4SF4, NR2C2AP, PAPOLA, SEPHS1, CPNE1, ESYT1, EHD4, NABP1, CASP1, SMARCA5, PUM2, TUBGCP3, CSTF2, MAT2A, DHX30, MRPS11, ACTN4, KARS1, ABCF2, SRSF7, PRDX6, NDUFAF4, RPL30, RPL3, ARPC1B, HBS1L, LTA4H, APOBEC3C, STUB1, RBBP9, RPA3, ARHGAP9, ECHS1, NUP214, DARS1, LRCH4, PURA, CNOT1, NSMCE1, LCP1, PSMA5, TSLIG3B, PBRM1, AHCYL1, CENPV, DHX9, VPS39, CHD1L, LIMS1, HNRNPM, MTMR3, BAZ1B, NASP, RPS12, RECQL, MCMBP, ELP3, SARS2, RPS29, LIMD2, PTEN, DECR1, CCT2, JMJD7, ALDH18A1, AP3M1, APRT, RNMT, IARS2, EIF1AX, TBCK, PDHA1, ATP2A3, GIT1, RAB8B, PKM, PGM2, ABHD16A, GTF3C2, SNU13, MEMO1, NUP58, ATP13A1, DIMT1, SYNE3, EIF5, HP1BP3, C2CD5, LGALS1, EIF3E, CORO1A, OXSM, ACADVL, SRSF4, CORO7, MPHOSPH10, HDAC3, GOT2, NEK9, MON2, SEC24B, ITCH, ANKRD44, EIF5A, CBFB, DDI2, GRWD1, RPS3A, AP2M1, SULT1B1, DDX39A, SRRT, ARPC3, FAM91A1, CASP2, DDB2, SF3A3, GBP2, AKT2, ABRAXAS1, YARS1, FEN1, CARS1, DDX50, INTS13, ITGB2, WDR82, CMAS, NIP7, SNRNP70, ACTB, RPS20, NFATC2, THOC2, ARIH1, NUBP1, EXOSC5, RPL18, PSMD3, RIGI, ENO2, TPM4, PPM1A, EEF2, TMED7, APBB1IP, MIA3, FTSJ3, FCF1, NDUFB9, GSTO1, CACYBP, SBF1, PSMB2, MTCH2, NUP160, RPS26, RPL10, NDUFS1, PRPF38B, PTPN1, RPS6KA1, IFI35, TBC1D9B, RAN, NAPA, CDC37, TUBB, RNF213, THOC5, TBCA, MYO1G, AARS1, CLTC, OPA1, PCNA, SNRPD2, ACAA1, AKAP13, PCBP1, LHPP, ETF1, MMUT, PFAS, FXR2, GDI1, RAP1A, HDAC2, SLC25A20, CAPN1, PSME1, MECR, SART3, NTPCR, RBM26, TNPO1, ARHGEF2, GORASP2, OAS3, DNPH1, ESD, METTL26, PPIB, ANXA7, LRRC47, MYO9B, NUDCD1, SMARCD2, TRRAP, PMPCB, MARK2, ARHGEF7, PLAA, XRCC6, XPO5, OSGEP, EIF3A, CORO1C, PRMT1, TXNL1, SKIC8, MAEA, RPS27, AIMP2, IDH3G, RFC3, FLNB, WBP2, SSRP1, RABGGTA, RPS25, GALK1, RPL17, ACTN1, ITPA, PCBP3, PHB1, ZBTB7A, NDUFS6, TNPO3, DHX37, DRG2, SLK, MAP1S, IDH3A, EIF3M, USP5, CBX1, BCAT2, SNX27, DOK1, AP2A1, MCTS1, ISOC2, TCF7, UNC13D, RPL37, U2SURP, MCM5, PITRM1, VPS4A, DENR, PUS1, RPS8, NIPSNAP1, PSMD13, LONP1, FLNA, ABHD10, NAP1L1, MAPK3, DUT, SPTLC1, BRCC3, ECI2, CHERP, EEF1E1, SMARCA2, TCOF1, STIP1, IST1, PTPN23, GAK, THYN1, ATP1A1, CSTB, CAD, EIF2S2, MRTO4, KYAT3, ANXA1, PRPSAP2, PAPSS1, CHURC1, EML2, KHSRP, MTIF2, ALDH6A1, PPP2CA, MCM2, CHCHD3, INPP1, TIMM50, DPF2, BCAS2, POLR2C, HSP90B1, RDH11, RPS5, RHOF, SF3B5, ACTR2, METAP2, RARS1, DDOST, TUBA4A, YTHDF3, RPL36AL, PCIF1, PTRH1, SLC25A11, COPS5, ILKAP, OTULIN, ACAP1, ELP1, ASMTL, LRRFIP1, FABP5, CAPNS1, NXF1, PIK3R4, RNH1, ACTG1, NAA16, ADA, SUPT4H1, HNRNPA0, PAFAH1B3, PSMD1, GNL1, PCCB, EIF6, CUL3, CUL2, AIDA, GSR, DRG1, AGFG1, HMGB1, PAK2, UBR5, TSNAX, SF3B1, CD6, COPB1, DFFA, XAB2, NFKBIB, LSG1, CSNK2A2, EWSR1, SEH1L, SP100, AQR, UBA1, RPL28, CTR9, HNRNPA2B1, USP9X, MIOS, DYNC1I2, POGZ, PSMA3, RNF20, EXOSC4, ACAT2, OPTN, BPTF, ATM, EMG1, NSUN5, CRYL1, C1QBP, TBCD, TAPBP, UNC119B, MYO18A, ME2, TNPO2, RPS16, SAMD9, STAMBP, RNASEH2A, HDDC3, TOR1AIP1, NONO, ABCE1, HSPH1, ABHD14B, CCT8, HNRNPD, NAA10, DDX23, LSS, PPP1R12A, PLEKHA2, RASAL3, ZC3HC1, SCYL1, GBP1, MEN1, SNRPD3, DGKZ, EEF1D, G6PD, NUP37, DDX39B, EIF2D, NOSIP, DCAF1, UFC1, LMAN2, ZNFX1, PGK1, PARP4, NUP35, TTC38, GRB2, CD48, PTPN7, GFUS, CDK9, SHMT2, RNASEL, AFG3L2, LDHA, GET4, STX4, IPO4, GLS, SQOR, SAE1, AP2B1, GYS1, COPA, NT5DC1, CARD11, MYO1F, SMYD5, LNPEP, PYGB, TPR, RPL11, STK26, CCT3, PPM1G, GFPT1, GIMAP1, CEP120, SLC61A1, POLG2, ERP44, TBL1XR1, NDUFA2, STAT4, UPF1, METTL16, PRMT5, DNAJC7, NT5C, APIP, PSMD7, ZC3HAV1, ACIN1, C8orf82, U2AF2, VDAC2, ECHDC1, TRAF2, SOD1, UBE4B, STK4, DDX1, MAZ, RALY, ARHGEF1, RBM39, THEMIS, TPI1, PDIA3, HEATR1, SDHA, PDE12, SRPK1, LETM1, EIF4G1, VDAC1, TRMT1L, NDUFA7, ENO1, RING1, NDUFV1, NPLOC4, RPS6KA5, POLR1B, HLA-A, CYTH1, NIPBL, GLOD4, EIF1AD, SMC3, POLR1A, RASA1, ESYT2, EPRS1, RPA2, VTA1, TUBA1A, PSMA6, RANBP1, SUGT1, AARS2, GCDH, SKAP1, HK2, NUMA1, SNX1, RRP1B, QNG1, PAN3, GTF2H1, CPSF1, ATP6V1A, IRF5, GANAB, ELAVL1, COPS2, HDAC1, SF3B3, RAD50, GNAI2, RAB8A, PARK7, RBX1, THOC3, BAX, MRPL24, ARL6IP1, NIT2, HSD17B10, PIK3CD, HNRNPUL2, CCT4, SEC23IP, PABPN1, PGM2L1, TOMM70, DCTN4, WDR74, GTF3C5, PDCD4, TAF12, MESD, CBR3, BLOC1S5, PQBP1, RPS2, XRCC1, GTPBP4, MSN, ALDOC, MSH6, DDX3X, CTCF, ZAP70, MPI, MRPL22, PRPF3, RPS4X, ATP5F1E, EPS15, CDK11B, GSPT1, TRIP12, PSMC2, NIPSNAP2, PSMD2, SERPINB6, SURF1, PEBP1, RPL7A, GIT2, RFTN1, UBE2Z, FNBP1, DAXX, DTX3L, RHOT2, CASP6, INTS6, NAA50, WDR26, PGP, LRPPRC, RPL14, PHGDH, STRAP, COTL1, GNL3, GLRX3, SEC61B, PRKAA1, USP47, CAMK2D, MMS19, PSTPIP1, GSK3B, UBE2O, PSMB1, ACSL4, CRAT, PPIG, EXOC1, UBA2, APAF1, PRP4K, RAB2B, PRKCD, DHX38, PSMA4, ITPR2, MRI1, ELOF1, CAPZA1, EXOSC9, SLC25A6, TACO1, RUNX3, IRF3, TRMT10C, FLII, EZR, SLC25A12, MYO1C, TPP2, PSMD14, SH2D1A, BDH1, PPA1, NAPG, PRPF8, SRPRB, FUS, NOL10, SKIC3, SGPL1, AP3D1, TUBA1C, ANXA6, VPS52, GSTM4, BIN1, MRPS7, STAT2, ANP32E, PSMC3, OAS2, PTGES3, STAT1, RPS28, ARHGAP4, MCU, BRD3, ELMO1, RTRAF, ARF4, GRHPR, PFKL, CZIB, IDH3B, CAMK1D, HSPA4, BPHL, DDX17, GOT1, AK2, GIMAP7, PURB, CLIC1, PLEC, GPS1, MSH2, TBL2, TKT, MVD, POLR1F, FUBP1, GTF2H2C, PSMD9, MDH2, FNTB, STK39, LANCL1, HACL2, STOML2, PPIH, IFI16, XPOT, RANBP2, CHMP5, ATL3, LPCAT1, RACK1, NMRAL1, LUC7L2, ANP32B, CARMIL2, FIBP, SBDS, TBC1D15, USP4, GBP4, SMS, PGAM1, RNASEH2C, SNRPC, CPT2, CIAPIN1, ATP6V1C1, PKN1, ANXA2, CPSF6, RNASEH1, ALDH1B1, HSPA1A, HNRNPH2, SRPK2, DDX42, DPP9, EIF2B3, CUL1, MLKL, SPOUT1, EML3, TBCC, AP1G2, GBF1, TPT1, MBNL1, CCAR2, PXN, ACAA2, UNC119, IVNS1ABP, USP11, ZFPL1, SNRPB, IDH1, PPP4R3B, HAGH, SLC25A22, ACTR3, PTBP3, VPS72, RBM4, NHP2, MTMR1, ORC5, OARD1, BCL2L13, LPXN, EIF2B5, CAP1, MACROD1, FXR1, FBL, SDHB, OCIAD2, NUP98, ATP2B4, RPL23, FKBP4, BMS1, TBCB, PGD, HLA-C, NOL7, THOC7, EIF4G2, KDM2A, PA2G4, DOCK2, YWHAH, ARMC8, SSU72, AAK1, RPS14, TRMT1, RAB3GAP1, STXBP2, ACAP2, YY1, CCT6A, RAB21, USP24, SMARCC1, TRAPPC10, MRPL39, HADHB, RPL36, DYNC1H1, CBX3, HNRNPDL, RIC8A, MTHFD1, WDR1, RTCB, VCL, PRDX5, LCK, PLPBP, PCID2, CD8A, ITK, TEX264, OTUB1, FARSB, VPS16, RIPK1, RPSA, CRNKL1, RABGAP1, ADAR, VPS33A, PRKCQ, BRD4, QKI, XPNPEP1, SNRPF, VCP, ALDH4A1, HDAC8, RNF114, THOC1, GDI2, UCHL5, PTPRC, EXOC5, SPTAN1, IQGAP1, PPIL1, BLMH, RFC2, RPN2, LYAR, DTYMK, NFKB1, RRAGC, CEP41, PPP6C, FKBP5, STAT3, SYMPK, PPP2R5D, HNRNPH1, LIG3, ANP32A, MACF1, PRKAR2A, SEC31A, BRIX1, CCNK, CAT, SF1, ACADSB, AGO2, PSMB3, CXorf38, RPL10A, RBKS, PTCD3, TEX10, RPS3, MTMR12, TCP1, BABAM2, AHCY, PTK2B, ARIH2, PFN1, NDUFS2, PLEKHO2, SH3KBP1, DCUN1D1, SFXN1, JPT2, AIP, SND1, TOMM34, IKZF1, ROCK1, PRPF4, RAB10, ATG12, ANKFY1, CAPZA2, URB2, SP110, NT5C2, TECR, TXN, DBT, XPC, FBXO4, TRIM28, SRSF1, WDR81, GADD45GIP1, PDCL3, RPL7, TMX1, SF3A2, CWF19L1, DHX36, GART, PAICS, ERP29, LEMD3, DUS1L, COMT, CELF2, VIM, SFPQ, STK24, CPSF3, C4orf33, YWHAQ, CLNS1A, TMA16, RAD21, RPS4Y1, ITPKB, RNF31, EHD1, TSFM, MTREX, POLR2B, NHERF1, GSS, THUMPD1, RNPEP, TRAFD1, RPRD1B, RCHY1, PPIP5K2, UBR1, ACLY, CHUK, RANGAP1, PFKP, PRPF6, LSP1, PPP1R11, ZFP36L2, DDX21, GBP5, TMEM209, NCK1, FASTKD4, CASP10, PRPF38A, NBEAL2, MRPS17, RNF40, KPNB1, DBNL, ARMC1, MRPS2, DHRS4, SMAD2, CERT1, HUWE1, UBE2L6, TIPRL, VPS41, MRPS34, IKBKB, IARS1, ATAD3B, UBE2F, ACO2, ANAPC7, SYNE1, RASA2, SLC27A1, NUCLEOLIN, SLFN5, PTPA, KRR1, SPTBN1, WIPF1, SLIRP, RRP7A, EXOC4, NAT10, RUVBL1, CDC73, SRP9, LRCH3, LACTB, PPP2R2D, CAND1, NOP2, CTNNBL1, IDH2, LMNB1, IL4I1, GMPPB, DDX6, PPP1CA, EIF3D, GMFG, PHF6, TRMT2A, ZMIZ2, RPS23, UTP15, GTF3A, VDAC3, UBE2I, PPME1, GNB1L, NOL6, ATP6V1B2, NUDT2, MDH1, STK10, COPS4, APEH, HNRNPL, ILF3, GLIPR2, FAM114A2, LASP1, ACOT2, GRK6, SNRNP40, HSD17B12, PHPT1, NAE1, RBM22, RPS27A, LARS1, DIAPH1, ETFA, CSE1L, SORD, GATD1, RBM12, UQCRC1, XRCC5, EIF4A1, RPS6, EIF4E, UBTF, PPIL3, RRP1, DNAJA2, SNRPE, OSBPL8, RBM14, GOLPH3, SEC23B, GALK2, GMIP, DCXR, MCM6, RUVBL2, MRPL37, SRP68, ETFB, SAMM50, SPG21, TCEA1, MAPKAPK3, DNAJC17, RCC2, UNC45A, RPS17, RPA1, CSDE1, PRKD2, ZNF574, SEC13, MAT2B, TOP1, SKIC2, GNPNAT1, MVK, RTCA, ACOT9, PHF5A, STT3B, GALM, GPX1, PCK2, CPSF2, SCRN2, NDRG3, PRPF31, TRMT112, MAPRE2, TPRKB, DPYD, PPP5C, UBXN6, TLN1, HDGF, AKR1B1, AKR7A2, ADD3, GSTP1, HNRNPR, GAPVD1, ELOC, DGKA, ACTR1B, MYH9, NEK7, FMNL1, ALDH16A1, HK1, STING1, SKP1, IRAK4, NUP210, TRAPPC9, PSMG2, NSUN2, ADSS2, AGK, MAD1L1, NME2, COPS3, VASP, VPS4B, RNASEH2B, GOLGA3, OGDH, CCDC25, LSM4, NUP50, PMVK, MAPK1, CUL4A, UBA3, RPL4, EIF2S3, SNX6, DDB1, RUFY1, GTF3C1, TATDN1, TARS1, DCTN6, NOP56, ZNF512, PDS5A, HIBCH, ERAP1, LDHB, COLGALT1, FRG1, OSBPL9, SPCS2, GNAS, HARS1, DCPS, SRSF9, BOP1, RPL5, TARS2, SLC25A5, RPL32, PPP1R18, CTSB, TBC1D10C, GLUD1, SP140, CASP8, MAPKAPK2, HSD17B4, RASA3, PPP2R1A, GAPDH, PPP2R2A, ADK, MYO5A, HEATR5B, ANXA11, BCLAF1, NDUFA8, RPL37A, NAP1L4, USP14, INPP5D, MCCC2, GIMAP4, IRF2BP2, NUP205, SAMHD1, YWHAE, AIFM1, NUP133, NUP54, DDX46, TRIM25, UFL1, NDUFA10, SPATA13, GLO1, CSRP1, CAPG, RPLP0, NCKAP1L, GALE, MAP4, GPI, GMDS, PSMD4, ELAC2, PWP2, DOCK8, GIMAP5, AKAP8L, MTA2, MVP, THEM6, AGL, EPHX2, IKBKG, XPO1, TTC27, RRP12, BPNT1, RELA, AMPD2, BAG2, PDCD6IP, CFL1, PITPNB, NUP155, TRIM56, RPLP1, CDK6, VAV1, CAPN2, DSTN, PRPS1, COPB2, HSP90AB1, LRRC59, OGA, PPIL2, CPSF4, PNP, CBX5, LMNB2, ALDOA, PDPR, DARS2, HSP90AA1, TRAF3IP3, CD7, NDUFA9, CRLF3, NRBP1, EIF3CL, CARD19, WIPI2, S100A11, CRIP1, CTBP1, TOP2B, ARPC1A, CSK, PSTPIP2, PNPO, NNT, IQGAP2, GNE, RPL8, TRIR, EEF1G, CMSS1, TTLL12, LYPLA1, PSMD12, ARF6, RBM28, VPS13C, ICAM3, TNRC6B, HCFC1, EIF3G, STRN4, GALT, USP7, PRKRA, PLCG1, NOL11, HNRNPC, APEX1, SAR1A, CHORDC1, ARHGAP17, YARS2, GABPA, RSL1D1, PGLS, NECAP2, ARRB1, YWHAZ, BYSL, MOGS, DNM2, STAT5B, CHD4, B2M, ADD1, BCKDHB, GSK3A, PPP3CB, MRPL19, CALR, RPN1, MTPN, CAST, SLC3A2, ILK, ATP5MF, EDC4, NUTF2, WDR43, RAB3GAP2, XRN2, RAB14, UBE2D3, FTO, MRPS27, TDP2, PCBP2, NARS2, MDN1, DBR1, XPO7, OXCT1, APPL1, MCM3, PRPF19, SETD3, KIF5B, CNP, RAP2B, FAM120A, INTS9, PPP6R1, CANX, DYNLL2, ACSS1, DDAH2, AIMP1, RBBP4, INPP4A, VPS11, ARHGEF6, CD2AP, TTC39C, H3C1, NIT1, GMPR2, CNBP, MTAP, CDC42, ABCF1, RAE1, ECH1, IAH1, MRPL58, EXOSC8, PSMD5, UPP1, MCM4, PRDX1, MTFMT, SSB, FUBP3, QRICH1

Column: mmc6.xlsx-5B-2-Unnamed_4
Caption: Supplemental Table S5
Genes (279): RRP1, BRIX1, TRMT112, LONP1, CD48, NUP210, QDPR, GSTO1, RPL23, CPNE3, NT5DC1, NUP214, CSE1L, TUBA4A, RPL30, UFL1, RAP2B, THOC1, DDX39A, OCIAD2, GAPVD1, SLC25A20, SAMHD1, MOB4, PRPF6, NTPCR, CAND1, GSTP1, NAT10, VDAC3, HCFC1, CPNE1, ATP5F1A, RPL3, CCT7, MAP4K1, GET4, UTP15, RAE1, FLII, NOP2, NSF, HNRNPF, CNN2, TIPRL, THOC7, NECAP2, PES1, EIF4A3, RPS5, ILF3, SYMPK, EIF2B3, ATP6V1A, OPA1, NUP35, RPS6KA5, HDAC3, FAM120A, CDK6, GART, PHF6, H3C1, ADK, EEF1A1, CKAP5, BOP1, RFC2, NOP16, FLNA, ACAP1, STAT1, CASP2, RPS11, GCN1, NUBP2, AKAP8L, SNRNP200, SART3, NFKB1, TCP1, RNF213, PRKAR1A, DCTN1, DOK1, IPO4, RAC2, PGAM1, ASMTL, GNL3, SF3B1, RPS23, PTK2B, HPRT1, EXOSC7, BCAS2, ERO1A, USP7, DOCK8, ILK, NOP56, RPN2, NOL10, PYGB, NHP2, STK39, RASSF2, AP3M1, SEC61B, ACTR3, SQOR, SORD, GPX4, RAD50, MAP2K3, ADO, ACLY, SRP9, REEP5, SULT1B1, CASP1, EIF3A, ARFGEF1, FUBP1, RHOG, ANAPC7, AP1B1, ESYT2, HSD17B10, RPS3, MCM6, ALDH18A1, DPF2, VPS35, CALR, IDH1, ARHGEF1, SLFN5, NEK9, USP24, NUDCD1, RPS3A, ADAR, LEF1, RHOF, TMEM209, GLYR1, NUP54, YARS1, NOP58, MCM4, DIAPH1, DTYMK, ACAT1, SPTLC1, MYO1G, ACSL3, ILKAP, CCT2, EEF2, STRN, THEMIS, MSH2, SUPT16H, MYH9, RPS6KA1, RPS21, RPL11, ESYT1, MX1, ERAP1, MMS19, FARSB, PPP2R5D, AMPD2, EHD1, CAPN7, PIK3CD, CLTC, KHSRP, GLO1, PRKDC, SSRP1, RPL10, EDC4, TMA16, PTGES3, IQGAP1, EIF3F, ZC3HC1, TAPBP, SPTBN1, DCAF1, SMC1A, METAP1, PSMC2, PDS5A, NUP50, CCNH, PAICS, NUP160, RANGAP1, ANP32E, PRKCB, COMT, NIPBL, SLK, CRKL, GADD45GIP1, RPS6, LARS1, RASAL3, GIMAP7, COPS3, UBA6, PCBP1, NXF1, HNRNPU, IMPDH2, MRPL39, NFKB2, RPS6KA3, NDUFA8, EXOSC5, RBBP7, UBR1, BMS1, MGST3, CSTF2, PAN3, MCMBP, FEN1, COPA, IARS1, NONO, RPL14, LCP1, NUMA1, SUPT5H, DBT, LRPPRC, RASA2, TOP2B, SH3BP1, IFI16, RPL4, AARS1, RPL24, DYNC1H1, PRDX6, MTHFD1, RRP1B, MYO1F, SYNE1, ACSF3, EIF5B, CORO7, PSMD14, PRDX1, DHX9, PLEC, NPEPPS, AP3D1, RPN1, ACO2, ARHGAP45, LACTB, IKZF1, BPTF, TNRC6B, THOC2, CCDC97, OSBPL8, PLCG1, RPS4X, LAS1L, ZAP70, ELMO1, GSDMD

Column: mmc6.xlsx-5D-Figure_5D_Gene_Expression_Zhou_et_al_Application_of_SP3-Rox_to_identify_redox_changes_during_T_cell_maturation
Caption: Supplemental Table S5
Genes (1741): BCCIP, SRPK1, GORASP2, SKIC3, TAF12, ZNF512, GOT2, NCK2, IDH3A, LYPLA2, NT5C, GTF2H1, GALE, PTGES3, SUCLG1, RAP1A, ANP32B, VPS33A, CPOX, MYO1F, PRPF38B, HDDC3, NAGK, RPN2, MMS19, EHD1, MRPS18A, SUPT4H1, CALR, PTPN1, MIPEP, TPP2, EXOSC7, CSTB, RHOA, CHURC1, RPL37, GAR1, STAT6, INTS6, SYMPK, EIF4G1, NHERF1, STK10, RSRC2, CRNKL1, PTK2B, DHX15, BCAS2, AP2B1, NOP16, UBR2, NCKAP1L, PPP5C, GTPBP4, NOC3L, SPG21, SAR1A, KLC1, LRCH3, SNRPD3, NANS, TNPO3, HNRNPD, TOR1AIP1, DDOST, HSPA4, GRWD1, AIDA, MCM5, EIF3CL, CS, THYN1, GMDS, QKI, TUBA4A, RAD21, ERP44, ARF4, MYBBP1A, GRK6, PLEKHA2, THOC1, SPATA13, LGALS1, EEF1A1, YTHDF3, UBE2D3, GNB2, PARP1, SNX6, PGD, MTFMT, AIP, SRSF1, DDX6, RAC2, LRRFIP1, GTF3C5, POLR2B, RBM26, ACTBL2, AMPD2, MEPCE, DPF2, XRN1, NSUN2, NHP2, CACYBP, GNAI3, EIF1AD, TNPO2, ALDH4A1, CCNK, MRPS27, RNF213, ACLY, RNF20, TARDBP, NDUFS1, BPNT1, SNRNP200, ACAA2, KPNA6, DNAJC17, OVCA2, EIF3E, ACADSB, ITGB2, CUL3, GSK3B, PSMC1, TERF2, CSE1L, TRAF3IP3, HSPA1A, PRPS1, ARIH1, NDUFA11, SNRPB, NXT2, PLEC, PPP1R11, GSTP1, PAFAH1B3, SUPT6H, FLNB, PSMB2, SP100, HADH, PGM2L1, RALBP1, WDR74, CCT2, DDB1, GNAI2, MARK2, NMRAL1, CDC5L, RPL24, DHRS4, EIF4A1, UBE2Z, THOC6, SLFN5, RAP2B, UBE2L3, ADAR, NUBP2, ADA, CWF19L1, TBCB, INPP1, JMJD7, PPP2CA, DRG1, STAT5B, RPS6KA5, VPS4B, POLR1F, SARS2, DCTN1, MSH2, NMT2, ANXA6, PGK1, TATDN1, NIPBL, MTMR3, PCID2, MTAP, UCHL5, PPM1A, UBA6, VPS72, LSS, ALDH16A1, AKAP8L, DKC1, NUMA1, KHSRP, EIF5A, SMC1A, RCC2, RELA, RBX1, TBCA, RIC8A, IDH1, PPP2R2A, PDCD11, MAD1L1, TARS1, PHF5A, ACO2, LRBA, STT3B, CRYL1, RCC1, FXR2, DERA, CCT7, APOBEC3C, BMS1, LAS1L, PREP, RPS28, GMFG, EEF1D, MAEA, TBCK, CKAP5, RPS8, DTX3L, CSTF2, SH3BP1, ACTN4, TXNL1, BKGD, SEPHS1, SEC61B, SMC3, SF1, USP4, VDAC3, HSP90B1, GOLGA3, ZFPL1, AP1G2, XPNPEP1, MCCC2, LMNB2, PRMT5, MYO9B, IRF2BP2, POLR2I, VARS1, ITPA, HNRNPR, SNRNP70, RAB2B, PIK3R4, GSR, PSMB3, GSK3A, PCK2, PTRH1, SUPT5H, MACF1, PRPF8, DDX24, QDPR, NDUFB9, TCF7, RING1, CBX5, DDI2, UBR5, VDAC2, RPA3, RPL18, CSK, GIMAP5, NUP205, PGP, MAP2K3, ACTN1, AP2M1, DYNC1H1, DCTN6, MRPS34, PSME1, AP3M1, SLC61A1, GOT1, ESD, SSB, POTEE, UPP1, PLCG1, CAST, HADHB, IFI16, RIPK1, LASP1, BRD4, RPL8, METAP1, CSRP1, NRBP1, CPT2, SRM, SEC62, IRF5, DARS1, GLRX3, TPR, APBB1IP, SMARCA5, FN3KRP, AIFM1, MMAA, BCL2L13, STK4, DHX9, SDHA, SMS, SKP1, DDX46, IKZF1, ATP6V1G1, ANKFY1, EFTUD2, HNRNPA1, MPHOSPH10, RFC3, CBFB, UBR1, AP2A2, UBR4, SART1, PRMT1, ELMO1, NDRG3, RPL37A, ECHDC1, POLG2, CANX, AP3D1, TTC39C, GALK1, USP15, TMED7, CHERP, GCDH, CASP6, DDX3X, NUP98, PSMD3, PES1, EXOC2, LNPEP, VPS4A, GMPPB, RAC1, MTCH2, CCNH, MRPL14, ADD1, VPS35, DGKA, AGK, LDHA, MACROD1, SART3, ESYT1, CEP120, PDCL3, FMNL1, APAF1, RFC5, SLC3A2, STK39, TRRAP, EXOSC8, PHGDH, MAP4, EIF1AY, PSMA3, EIF6, WDR26, SNRPD2, XPO4, PLSCR3, U2AF2, LARS1, GSPT1, CORO1C, POLR1A, PTEN, RAB21, EPRS1, NAPG, SAMHD1, VPS52, PSMA6, AKR1B1, ANKRD44, ABCE1, EIF2B5, AMDHD2, ETHE1, LEMD3, TBL2, PPIL1, SLC25A5, NDUFA10, UBASH3B, TRMT112, URB2, NAA16, SPTBN1, DIAPH1, ITCH, RPS4X, CLTC, NAE1, RNASEH2B, CAMK2D, RAP1B, LCK, SCRN2, SNX12, CHCHD3, GOSR1, SRRM1, ELOF1, PSMD14, TPT1, RFC2, RPS16, HECTD3, ABHD16A, CASP1, TTC27, DPYD, UNC13D, SEC13, DDX42, ARMC8, AARS2, RNASEL, RPL9, EIF4A3, RBM28, CPSF1, FARSB, YWHAH, DDX5, RBM14, EIF2A, CD6, RHOG, MPI, EHD4, HMGB2, OPA3, GPX4, ARCN1, NFKBIB, ARHGAP25, IKBKG, FNBP1, ATE1, B2M, TSLIG3B, TOP2B, SRSF4, ELAC2, LACTB, TUBA1A, CUL4A, POLR1B, BPTF, STX4, NAT10, ZNF574, FAM120A, PTPN23, METAP2, HSPA8, QRICH1, STAG2, ARHGAP4, PREX1, GNL1, HSDL2, GMIP, CIAPIN1, PRKAA1, WDR43, PRPS2, OSTF1, BRCC3, APEX1, SRSF3, MAPK1, SDHB, RPL18A, ADK, PIP4K2A, PSMD1, PTPN7, ACSF3, TDP2, GYS1, DNAJC7, PPP4C, UNC45A, GBF1, HNRNPM, RDH11, CASP4, GPS1, UBE2O, IKBKB, RPL32, ST13, MIA3, UBL5, TKT, SLC25A22, FHL1, RPS6, COPS5, CPNE3, STAMBP, AKR7A2, GNB1L, SBDS, DYNC1I2, EZR, UTP15, DDAH2, NUP210, SP110, FUBP3, NDUFAF4, AKAP13, MYH9, SPTLC1, MOGS, PDPR, MYO1C, LCP1, INTS3, STRN, CTNNBL1, AK2, RBBP7, PARP4, TRIP12, VCPIP1, MED20, RNH1, PITRM1, TRAF2, AGFG1, WDR81, ADD3, XRCC1, RPL28, SURF1, APRT, PRPF4, ERAP1, GALT, SMYD5, SKIC8, DDX50, UBE3A, TPM4, SEC23A, DYNLL2, PSMD4, YWHAE, RANGAP1, PABPC4, MGST3, GSS, SND1, EXOC1, EIF4E, ALDH1B1, DFFA, DNMT1, HSPH1, SCYL1, BCAT2, DNM1L, NFATC2, NOL10, ITK, TPRKB, PHB1, NAMPT, EIF2AK2, MCM6, EIF3A, DUS1L, NDUFV1, CHD1L, MAPRE2, DAZAP1, NUP37, GNPNAT1, PSMC5, MYO1G, PSMC3, PRPF6, VPS11, BIN1, CHUK, ATP6V1C1, PRKD2, RALY, NDUFA9, YWHAQ, LIMS1, LIG3, ANAPC7, SEH1L, ARHGEF6, GAPDH, RHOF, EXOSC9, ABI3, ITPKB, CAP1, NDUFS6, NSF, ARHGAP9, CAPN7, CRIP2, RCSD1, PLEKHO2, COMMD4, PSMD9, RFTN1, ECHS1, FBXO4, HUWE1, RBBP5, RPN1, MRPS5, LMAN2, HNRNPUL2, TNFAIP8, RBM12, PPIB, ATG12, MEN1, PRKRA, LEF1, ADH5, OTUB1, MAP1S, MCM3, ABCF1, THOC2, PPP1CA, CPSF6, USP5, NECAP2, CSNK2A2, EIF3I, HADHA, KRT1, SAFB2, WDR12, GNAS, OGA, ZMYND11, GANAB, RPL3, GSTK1, SPTAN1, CUL2, YWHAG, SERPINB9, NARS2, C17orf75, LYPLA1, MRPL22, BPHL, AFG3L2, ZC3HAV1, HNRNPA2B1, COMT, STAT3, CDC37, ADSL, ARHGEF2, PRKCQ, MDN1, PAN3, CDK9, LHPP, DBT, NNT, RUFY1, STAT2, ACAP1, TIPRL, UPF1, SH3KBP1, ME2, GALK2, VASP, DUT, HDGF, RPL12, EDC4, MTPN, TSFM, EML4, C4orf33, POLD1, NUP155, RPL27A, CLTB, ILF2, RPAP3, CORO7, HMGB1, PRPF38A, TBCD, GABPA, CDK5RAP3, RPL10, PAFAH1B2, MTIF2, RPL10A, ACAA1, CASP10, AKT2, MON2, CSDE1, NFKB2, CCT6A, DGKZ, EPS15, AGPS, PDHA1, SACM1L, G6PD, ATRX, ISOC2, RAB3GAP2, RPL11, EIF3M, GIT2, MYO18A, SFPQ, LANCL1, EEF2, ZBTB7A, RCHY1, RBBP4, DNAJC2, SMARCC1, GART, FERMT3, DPP4, SAMD9, PWP1, NOL7, MRPS2, VPS41, GDI2, ACSL3, INPP5D, HARS1, FUS, GLO1, OSBPL9, PPIH, RUVBL2, PMVK, UBA3, CCT4, FRG1, LSP1, NXF1, NDUFA7, RANBP1, VPS13C, COPS6, OAS2, MSH6, FTO, WIPF1, DBNL, AHCY, ARF6, DCUN1D1, THUMPD3, GBP2, CDC42, TWF2, RPL36, TAGLN2, IMPDH2, RPA2, PNPO, AIMP2, RBM4, MX1, SPCS2, SMAD2, PUF60, EMG1, TCEA1, KRR1, IDH3G, ACOT2, WDR46, ATP2B4, EIF3K, HCFC1, NAA50, NPLOC4, ACSS1, PPP2R2D, PPIL3, ADRM1, SRP9, EIF4G2, RPL36AL, PCNA, PSMA7, COPB2, GPI, RNF31, CD8A, EML2, NEK7, RPL13A, AAK1, PML, FASN, HNRNPL, THOP1, TLN1, RPSA, CRAT, SERPINB6, TNRC6B, PLAA, UBE2F, TMX1, RPS25, ENO1, THOC5, CPSF3, EXOSC4, NONO, TUBA1B, ORC3, PIN1, STUB1, HNRNPH2, EXOSC6, PSMA5, RABGAP1L, HLA-A, PURA, SEC31A, HK2, LETM1, PFKL, APEH, GIMAP4, RPA1, REEP5, ILK, NT5DC1, CRYZ, RNASEH2A, UFC1, RPS3A, RPL4, LRRC59, DOCK2, NIT1, GMPR2, EDC3, PQBP1, SPAG9, HDAC1, SEC23B, CASP9, BLMH, NOL6, SNRPF, PARK7, BRD3, DCXR, ANP32A, CNBP, BAG2, CCT8, GAPVD1, SNX2, KIF5B, GBE1, ARHGAP17, GNE, FRYL, ACTR2, RASSF2, PPP2R5D, NUP50, NUP35, XPOT, UNC119, RRP1B, NAP1L1, RPL7, RAB8A, GLIPR2, ZC3HC1, GLOD4, PAPOLA, PGLS, CBX3, MECR, CYRIB, UBXN6, GOLPH3, LONP1, RPS11, IVNS1ABP, NOP2, TCP1, EWSR1, PMPCA, RAB1A, HPRT1, SYNCRIP, TCOF1, BRIX1, DDX21, MDH1, RNPEP, APPL1, CDK11B, ESYT2, HDAC2, PRKCB, ZRANB2, FLII, PITPNB, CAPRIN1, RPL17, VIM, SMARCC2, NOAZFP, SUPT16H, EIF4H, USP14, ALDOA, SLK, APIP, MRPL37, ANXA11, SFXN1, NT5C2, AQR, SHMT2, PREB, PDCD6IP, RBCK1, YARS1, USP11, S100A11, SEC24C, DPP9, MAT2B, RRP7A, ITPR2, DDX1, MTMR1, SULT1B1, PPP1R12A, CAD, ATP5MF, RAP1GDS1, GLYR1, KARS1, SF3B5, ZNF22, ALDH18A1, CCT5, IFI35, HNRNPC, GTF2I, MIF, SMCHD1, RPS17, FCF1, BAX, DNAJA2, ARHGAP15, HSD17B12, LPCAT1, NCBP1, PRDX1, NPEPPS, GLUD1, SNRNP40, BCKDHB, ACTB, NDUFA8, UBE2I, ATP2A2, PPA1, ECH1, MBNL1, PIK3CD, HECW1, NAA15, PSMD5, CARS1, EIF2S2, CHMP5, ABHD10, PPA2, CNN2, DUS3L, PBRM1, CYC1, PAICS, RASA1, CAMK1D, BCLAF1, DNM2, WDR55, NBEAL2, HSD17B4, RPL7A, SAE1, EIF1, VPS16, DDB2, PURB, GDI1, SNRPE, TMEM209, FASTKD4, UBA52, NARS1, PIK3R1, RPS12, TSNAX, ARPC1A, CHORDC1, CYTH1, ARRB1, SKIC2, PSTPIP2, NUP93, MTA2, RPS29, NME1, OGDH, CCDC97, PMPCB, GPX1, THEMIS, TBC1D15, GSDMD, PXN, NAA10, LPXN, SURF4, NUCLEOLIN, PSMD7, DAXX, INTS9, ACTR1B, PTPRC, DBR1, UBA1, IMPDH1, ARPC3, VCL, ELP3, ASMTL, FTSJ3, IARS1, TBC1D10C, BOP1, CPNE1, RPL30, RPS27, XPO5, NDRG1, RPLP1, BAZ1B, LRPPRC, KDM2A, HIBCH, DTYMK, MTHFD1, FBL, STING1, DDX23, STXBP2, RASA2, PGM1, TBC1D9B, PSPC1, DYNLT3, HNRNPK, RUVBL1, NUP214, SORD, FAM114A2, TRIM28, PGM2, RPS21, TBL1XR1, SRPRB, RASA3, CSTF3, THG1L, PNKP, MACROH2A1, PSMA4, CYFIP2, LTA4H, PFAS, RPS20, SARM1, EXOSC5, CAPZA1, LRRC47, RAE1, PABPN1, ETF1, GLS, RPL14, SRSF7, HNRNPA3, PRP4K, SAMM50, ATP13A1, OCIAD2, RANBP2, CTSB, ACADVL, XAB2, RNF114, EEF1E1, LMNB1, HEATR5B, HK1, VAT1, TNPO1, PSMD8, ILF3, CUL1, ERP29, PHF6, LSM4, TACO1, OPTN, PSME2, CTBP1, CPSF2, MRPS11, GTF2H2C, SRRT, NOSIP, MIOS, AP2A1, DECR1, EML3, XPC, GTF3A, MATR3, VPS39, CDKN2AIP, P4HB, RAD50, CTCF, CPSF4, G3BP1, ATIC, UGP2, RPS15A, RAF1, UBA2, MRPS7, LSG1, DOCK8, CORO1A, TUBGCP3, TRIM56, RPS27A, PFN1, NUP160, RRP12, PSMB1, SUGT1, RAB10, VAV1, RPS2, PSMD11, COPB1, PA2G4, NEK9, MAPKAPK3, C9orf78, XPO1, EXOC4, ROCK1, IDH3B, CDC73, SF3B1, POLR2G, RARS1, HACL2, FKBP4, ZFP36L2, CBR1, EIF5B, CD48, CMAS, CCDC25, SSRP1, GNB1, ITPRIP, DHX36, NAP1L4, RPS5, ADSS2, SF3A2, DYNC1LI2, POGZ, STK38, RRP1, HMGCL, USP9X, FIBP, EPHX2, NDUFS2, HDAC8, DPYSL2, ACTR3, RAB8B, THOC3, PPP1R7, PCBP1, MCM2, TOMM34, DHRS7, XPO7, SOD1, CAPZA2, STAT1, HEATR1, MRI1, THOC7, ARFGEF1, ACOT9, CXorf38, SUN2, STRN4, COPS4, ACP1, HINT1, PSMD12, GFUS, RPL34, NSMCE1, BDH1, CELF2, GRB2, SF3A3, COPA, TBCC, CRKL, RBM22, SRP72, MAT2A, USP24, CTR9, FKBP5, PSMC2, CAT, FUBP1, VRK1, PRKCI, GTF2E2, SYNE1, PRDX5, ALDOC, NUDCD1, AGL, INTS5, FAM91A1, RABGGTA, PDCD4, IARS2, IMPA1, MEMO1, MCCC1, GRHPR, IQGAP1, ABR, ZNFX1, ETFA, MLKL, RPS4Y1, TRAPPC10, PPP3CB, IDH2, DHX37, WBP2, FXR1, CLNS1A, MTMR12, TRMT1, RBBP9, ACAT1, PCBP3, STOML2, PSIP1, PWP2, ACAT2, ATP1A1, RABGAP1, CAPG, TUBA1C, SNRPC, PPIG, DRG2, DNAJA1, RECQL, SLC25A11, RBM25, PPP6R1, PAPSS1, TRAPPC9, ACSL4, GTF3C2, MVD, MCM4, PSMD13, SEC61A1, LAP3, NUP107, EXOSC1, GIMAP7, PUS1, ZC3H11A, POLR2C, GBP4, PAFAH1B1, LRCH4, PPM1G, ORC5, RASAL3, PDE12, NAPA, WDR36, NIT2, DSTN, OXSM, PNP, DENR, SNX1, PPP2R1A, UQCRC1, FLNA, RBKS, PRPF19, ATAD1, ACIN1, GBP5, PPIA, SMU1, ARL6IP1, ATL3, TRIM25, EIF2S3, NME2, SSU72, VCP, AKR1A1, GADD45GIP1, DHX38, MSN, TRAFD1, ARIH2, RBM17, NUBP1, ILKAP, DRAP1, PRDX6, ARHGAP1, PACSIN2, SKAP1, ATP6V1A, RPS6KA3, PDHB, CDK6, MRTO4, TUBB, OLA1, RIGI, SLC25A20, NFKB1, RPLP0, STK24, CCT3, RHOT2, DPH2, ANXA2, PKN1, ACAP2, PDS5B, SF3B3, CAPZB, AP1B1, IAH1, ATP2A3, GTF3C1, ELAVL1, CASP2, EIF3D, RSL1D1, SRSF9, ARPC1B, RPS6KA1, TRMT2A, DARS2, NR2C2AP, ATXN10, SNX9, PRPF31, PUM2, SEC23IP, NUP54, HSP90AB1, ANP32E, SBF1, EEF1B2, ATM, CEBPZ, GALM, VDAC1, NUDT2, GAK, SP140, MRPL16, ACTG1, TTLL12, STRAP, DHX30, TEX264, OSBPL8, RPS26, IRAK4, YWHAZ, PPIL2, CARD11, FNTB, CAPNS1, RNASEH1, TTC1, MRPS17, RNMT, PYGB, RNASEH2C, COPS2, GFPT1, H3C1, RO60, SMARCD2, WDR82, RBM39, PHKB, OSTC, ZAP70, GSTO1, PRKAR2A, RPRD1B, YARS2, NMT1, AARS1, SIPA1, ARPC2, CFL1, ADO, HDHD3, ABCF2, ETFB, THUMPD1, AIMP1, LAMP1, BUB3, NIBAN1, MAPKAPK2, PRKCD, EIF1AX, CNOT1, ATAD3B, LIMD2, LYAR, UPF2, ATP6V1B2, PTCD3, RNF40, EIF3G, SLC25A12, ACTL6A, TTC38, PRPSAP2, MRPL43, UBTF, PRPF3, PCIF1, PFKP, COTL1, PPM1B, OGT, PSTPIP1, AP1G1, GET3, COPS3, RPS23, SETD3, CHD4, TEX10, LUC7L2, BYSL, ARHGEF1, PSMD2, PSMG2, CD7, KIF2A, PEBP1, DOK1, VAPA, GGCT, CNP, TAPBP, DCPS, MRPL45, VPS29, SLC25A6, MRPL24, MVK, WRNIP1, PMM2, CRIP1, USP7, ARHGEF7, RPL5, PPME1, RRAGC, NOP58, GIMAP1, TPI1, NUTF2, RAB14, INPP4A, SRP68, TES, RPS3, CENPV, OAS3, UBE2L6, GMPS, DDX19A, HTATSF1, YY1, PITPNM1, HAGH, UTP18, TXN, HNRNPF, CBX1, WARS1, EIF3F, PLEK, UNC119B, SMARCA4, HARS2, NOP56, DDX17, ZYX, CIAO1, DOCK10, WDR1, SRPK2, RAN, USP47, STIP1, PHPT1, HP1BP3, PRKAR1A, IPO5, OPA1, TCERG1, IQGAP2, APOBEC3G, STAT4, PGK2, FEN1, PDS5A, GSTM4, SLC27A1, CD2AP, SPTLC2, MRPL39, HNRNPH1, SMARCA2, CRLF3, FABP5, LUC7L3, OXCT1, XRN2, ANXA7, CAPN1, RPS14, ZMIZ2, ARMC1, RPL23, TOP1, KPNB1, RUNX3, DCTN4, GIT1, SEC24B, MVP, HLA-C, TPK1, TXNL4B, CBR3, C1QBP, RPL22, HSP90AA1, MAP4K1, RAB3GAP1, EIF3B, PCBP2, RNASET2, LDHB, PSMA1, TARS2, MCTS1, IPO4, XRCC5, PGAM1, MDH2, COPG2, NDUFA2, HSD17B10, TOE1, HSPD1, CERT1, ABHD14B, MRPL19, SNX27, PCCB, PPIP5K2, UBE4B, GET4, GNL3, QNG1, ACBD3, PPP6C, MMUT, NOC2L, SH2D1A, MAPK3, EXOSC10, CLIC1, CAPN2, NOL11, CZIB, ALDH6A1, HBS1L, PRKDC, CASP8, WIPI2, IL4I1, GBP1, ICAM3, SERBP1, EEF1G, TECR, NUP133, NIPSNAP1, PTPN6, OSGEP, MYO5A, TM4SF4, ANXA1, PDIA3, MAZ, ENO2, TIAL1, NCOA5, HNRNPU, TIMM50, SLC25A1, EIF5, NSUN5, SAFB, KDSR, PAK2, HDAC3, PRKCH, NCK1, HSPA9, NASP, XRCC6, CAND1, IRF3, HNRNPA0, EIF2B3, EXOC5, VTA1, SGPL1, NIP7, AHCYL1
